Paper: PMC13796913
Gene lists read by software from the paper's tables and supplementary files (Rummagene). Names were converted to human gene symbols, whatever the organism studied; row order is not kept.

Column: 41419_2026_9202_MOESM7_ESM.docx-2-Gene_name
Genes (5): ZBTB10, DNMT1, FBXW4, GAPDH, GPX4

Column: 41419_2026_9202_MOESM9_ESM.xlsx-Sheet1-Gene_Name
Genes (43): KDM5C, KDM5A, NSUN6, PHF2, EHMT2, KDM2B, SHMT2, NSD3, KDM2A, TFB1M, PCMT1, NNMT, RNMT, METTL25, SETD2, KMT2A, NSUN5, TRMT1L, SPOUT1, MBD1, EMG1, KDM5B, NOP2, MECP2, ASH2L, SUV39H2, SUV39H1, EHMT1, DIMT1, FTSJ3, DMAP1, FBL, NSUN2, DNMT1, METTL13, EZH2, KDM1B, JMJD1C, TRMT10C, JMJD6, NSD2, MRM1, KDM1A
